Paper: PMC5785701 (part 2 of 3)
Gene lists read by software from the paper's tables and supplementary files (Rummagene). Names were converted to human gene symbols, whatever the organism studied; row order is not kept.

Column: mmc2.xlsx-Table_S1-Unnamed_1
Caption: gene signature. Color represents the combined score from Enrichr (see Figures S2 and S3; **Table S1**)  Document S2. Tables S1–S5
Genes (2022): AACS, AAK1, AARS1, ABCA3, ABCA4, ABCA7, ABCB8, ABCC1, ABCC10, ABCC5, ABCC6, ABCC8, ABCF3, ABCG1, ABCG4, ABHD14A, ABHD2, ABHD3, ABHD8, ABL2, ABR, ABTB2, ACACA, ACAD8, ACBD4, ACBD5, ACLY, ACOT7, ACOT8, ACP2, ACSL1, ACSL6, ACTL6B, ACTN1, ACTN4, ACVR2A, ACY1, ADAM11, ADAM19, ADAM9, ADAMTS3, ADAMTSL2, ADAR, ADAT1, ADCY1, ADCY2, ADCY5, ADCY9, ADD1, ADD3, ADGRV1, ADNP, AFAP1, AFF1, AFF2, AGAP1, AGBL4, AGGF1, AGL, AGPAT3, AGPAT4, AGTPBP1, AHI1, AHNAK2, AHR, AIFM1, AIPL1, AJM1, AK7, AK8, AKAP1, AKAP13, AKAP9, AKNA, AKT3, ALDH1A1, ALDH5A1, ALS2, AMBRA1, AMER2, AMN1, AMPD2, AMPH, AMY2B, ANK2, ANKH, ANKMY2, ANKRD17, ANKRD29, ANKRD33, ANKRD34A, ANKRD42, ANKRD45, ANKRD53, ANKS6, ANO2, ANOS1, ANTXR2, AOPEP, AP1B1, AP1G1, AP1S3, AP2B1, AP3M2, AP5B1, APLP1, APMAP, APOE, APOO, AQP11, AR, ARAP1, ARB2A, AREL1, ARF3, ARFGEF1, ARHGAP39, ARHGAP4, ARHGAP45, ARHGDIG, ARHGEF10L, ARHGEF11, ARHGEF16, ARHGEF25, ARHGEF4, ARHGEF9, ARID1B, ARID3B, ARL4D, ARL6, ARL6IP5, ARMC5, ARMC9, ARMH3, ARR3, ARRB1, ARRDC4, ASB13, ASIC1, ASIC4, ASMT, ASPHD2, ASXL1, ATCAY, ATG16L1, ATG9A, ATP11A, ATP13A1, ATP13A2, ATP1A3, ATP1B2, ATP2B1, ATP5F1A, ATP5MC1, ATP6AP1, ATP6V0A1, ATP6V0D2, ATP6V0E2, ATP6V1A, ATP6V1B2, ATP6V1H, ATP7B, ATP8A1, ATP8A2, ATP9A, ATRX, ATXN7L3B, AZIN1, B3GALNT2, B3GALT6, B3GAT1, B3GAT2, B3GAT3, B4GALT1, B4GALT2, BACE1, BACH1, BACH2, BAG1, BAG6, BAIAP2, BAZ2A, BAZ2B, BBS2, BBS4, BBS5, BBS7, BCAR1, BCHE, BCL2L1, BCL2L2, BCOR, BICD1, BICD2, BICDL1, BICRAL, BID, BIN1, BIRC6, BIVM, BLOC1S2, BMP2, BMP7, BMPER, BOC, BPTF, BRAT1, BRD3OS, BRPF3, BSN, BSPRY, BTBD1, BTBD3, BTBD8, BTRC, BZW2, C10orf95, C11orf96, C12orf60, C12orf76, C15orf61, C1GALT1, C1QBP, C1QL3, C1orf115, C1orf122, C1orf226, C21orf91, C2CD2, C2CD2L, C2CD5, C3orf18, C6orf136, C7orf33, C9orf40, CA11, CA13, CA2, CABIN1, CABLES1, CABP2, CABP4, CABP7, CACFD1, CACNA1F, CACNA1G, CACNA1H, CACNA2D1, CACNA2D4, CACNB2, CACNG4, CADM2, CADPS, CALCOCO2, CAMK1D, CAMK2B, CAMK2G, CAMKK1, CAMKV, CAMSAP1, CAMSAP3, CAMTA1, CAND1, CANX, CARM1, CARNMT1, CASC3, CASD1, CASQ1, CATSPER2, CATSPERT, CC2D1A, CC2D2A, CCAR2, CCDC126, CCDC134, CCDC14, CCDC141, CCDC148, CCDC157, CCDC191, CCDC54, CCDC6, CCDC60, CCDC78, CCDC82, CCDC85C, CCDC88B, CCDC88C, CCDC93, CCNB2, CCNB3, CCND2, CCNJL, CCSER1, CD163, CD19, CD302, CDC42BPB, CDCA3, CDH23, CDHR1, CDK17, CDK20, CDK5R1, CDK5R2, CDK8, CDKL5, CDKN1B, CDKN2B, CEBPB, CELF3, CELSR2, CENPF, CEP120, CEP164, CEP170B, CEP19, CERCAM, CERKL, CERS4, CERS5, CES2, CES4A, CFAP47, CFAP69, CFAP91, CGREF1, CHCHD10, CHFR, CHGA, CHGB, CHN1, CHN2, CHODL, CHRM3, CHRM4, CHRNA3, CHRNA5, CHRNB2, CHRNB4, CHTF18, CIMIP2C, CIPC, CISD1, CITED1, CKAP5, CKMT1A, CKMT1B, CLASP1, CLASP2, CLBA1, CLCN3, CLCN4, CLEC16A, CLEC4F, CLIP3, CLIP4, CLMB, CLMN, CLN6, CLPB, CLPTM1L, CLSTN1, CLSTN2, CLSTN3, CLTB, CLTC, CLUH, CLXN, CMTR1, CNGA3, CNGB1, CNGB3, CNNM4, CNST, CNTN1, CNTNAP2, CNTNAP5, COBLL1, COG6, COL16A1, COL4A3, COL5A1, COMTD1, COQ10A, CORO2A, CORO2B, COTL1, COX14, COX15, COX20, COX7A1, CPA1, CPD, CPE, CPEB2, CPEB3, CPEB4, CPLX1, CPLX2, CPLX4, CPQ, CRABP2, CRACR2B, CRAMP1, CRB2, CREBL2, CREG1, CREG2, CRHR1, CRISP2, CRMP1, CROT, CRX, CS, CSDC2, CSRNP2, CSTPP1, CTBP1, CTBP2, CTC1, CTH, CTPS1, CTR9, CUEDC1, CUL1, CUL2, CUL4A, CUL4B, CXADR, CYB561, CYB561D1, CYB5D1, CYBA, CYFIP2, CYP2C8, CYP2E1, CYTH1, DAP3, DBH, DCAF1, DCAF8, DCLK2, DCPH1, DCT, DCTN1, DCTN4, DCTN5, DCX, DDB1, DDHD2, DDIT4, DDN, DDX25, DELE1, DENND1B, DENND5A, DENND6B, DEPP1, DERL1, DGKD, DHDDS, DHRS11, DHRS7, DHX9, DICER1, DIMT1, DIP2B, DIXDC1, DKK3, DLD, DLG1, DLG4, DLGAP3, DLL3, DMAC1, DMAC2L, DMD, DMWD, DMXL2, DNAAF9, DNAJC10, DNAJC28, DNAJC5, DNAJC6, DNM1, DNM1L, DNMT1, DNMT3B, DOC2A, DOC2B, DOCK8, DOCK9, DOP1A, DOP1B, DPCD, DPF3, DPP10, DPP3, DPP4, DPYSL3, DPYSL5, DRC11, DRC2, DST, DTX1, DTX3, DUSP18, DUSP2, DUSP26, DUSP5, DUSP8, DYNC2H1, DZIP3, E2F3, E4F1, ECH1, ECHDC2, ECI1, EDA2R, EDEM3, EDIL3, EEA1, EEF2K, EEIG2, EFCAB11, EFHC1, EFHC2, EFR3A, EGFLAM, EIF4G1, EIF4G2, EIF4G3, ELFN1, ELOVL2, ELOVL3, ELOVL4, ELOVL6, ELP1, ELP5, EMB, EML1, EML5, EML6, ENAH, ENDOV, ENGASE, ENO2, ENSA, ENTPD6, ENTPD8, EOGT, EP300, EPAS1, EPB41L3, EPB41L5, EPHA10, EPHA8, EPHX1, EPRS1, EPS8, ERC2, ERMAP, ESRRG, ESYT3, ETFA, ETFBKMT, ETNK2, EVI5L, EVL, EXOC2, EXOC6, EXTL1, EYS, F5, FAAH, FABP12, FAF1, FAM107A, FAM117A, FAM124A, FAM135A, FAM135B, FAM161A, FAM167A, FAM174B, FAM20B, FAM219B, FAM222A, FAM234B, FAM47C, FAM78B, FANCG, FARP2, FASN, FASTK, FASTKD1, FBLL1, FBRSL1, FBXL16, FBXL17, FBXO10, FBXO2, FBXO31, FBXO44, FBXO9, FBXW2, FCHSD2, FEZ2, FEZF2, FGF13, FGGY, FH, FHAD1, FHIP2B, FHOD1, FHOD3, FILIP1L, FIMP1, FLACC1, FLII, FLNA, FLNC, FLYWCH1, FMN1, FMN2, FMNL2, FMNL3, FNDC10, FRMD4B, FRMPD1, FRMPD2, FSD1L, FSTL5, FTO, FYCO1, FYN, FZD4, G6PD, GABARAPL1, GABBR2, GABRB3, GABRG2, GABRR2, GAL3ST3, GALNT11, GALNT12, GALNT13, GALNT9, GARIN5A, GAS2L1, GAS7, GBA2, GBF1, GBP1, GCN1, GDAP1, GDF10, GDI1, GDPD5, GET1, GFM1, GJD2, GLG1, GLS, GLS2, GLT1D1, GLYATL1, GNAL, GNAT2, GNAZ, GNB2, GNB3, GNB4, GNG4, GNGT2, GNPTAB, GOLGA1, GOLGA7B, GON7, GOT1, GOT2, GPC2, GPC5, GPC6, GPD1, GPHN, GPR137, GPR155, GPR160, GPR180, GPR27, GPR62, GPRIN1, GPSM1, GPX3, GRAMD1B, GRAMD1C, GREM2, GRHL1, GRIA3, GRIK2, GRIK3, GRIK4, GRINA, GRIPAP1, GRK1, GRK2, GRK4, GRM4, GRM6, GRSF1, GSC2, GSE1, GSG1, GSG1L, GSKIP, GSN, GSTA4, GSTP1, GTF2I, GTF3C1, GUCA1A, GUCA1B, GUCA1C, GUCY1A2, GUCY2D, GUF1, GUK1, GYS1, H1-3, H2AC6, HAGH, HBB, HCN1, HDAC5, HDAC6, HDDC2, HEATR3, HEG1, HELLS, HENMT1, HES2, HES6, HIP1R, HIPK1, HIPK2, HIVEP2, HK1, HLTF, HMBS, HMGA1, HMGCR, HMGN1, HMGXB3, HOMER1, HPS6, HR, HRH1, HS3ST3B1, HS6ST1, HSBP1L1, HSPA12A, HSPA4, HSPA6, HSPA8, HSPB8, HTT, HUWE1, HYPK, IARS1, IBTK, ICA1, ICA1L, ICMT, ID3, IDE, IDH3A, IFI27L2, IFI35, IFT122, IFT172, IFT22, IFT43, IFT57, IFT70A, IGDCC3, IGDCC4, IGF2R, IGFBP7, IGSF1, IGSF11, IGSF21, IGSF9, IHO1, IKBKG, IL13RA1, IL17D, ILRUN, IMPDH1, IMPG1, IMPG2, INA, INAFM2, INHBB, INPP5F, INPP5J, INPP5K, INPPL1, INSR, INTS1, INTS13, IPO13, IPO9, IQCE, IQGAP2, IQSEC1, IRAK1, IRGQ, IRS2, ISL2, ISLR2, ISM1, ITGA4, ITM2C, ITPK1, ITSN1, JAG1, JAG2, JAM2, JPH3, KANK1, KANSL3, KATNIP, KBTBD11, KCNAB2, KCNB1, KCNB2, KCNC4, KCNE1, KCNF1, KCNG2, KCNH6, KCNIP2, KCNK15, KCNS2, KCNT2, KCNV2, KCTD17, KCTD7, KDM4B, KDM4C, KDM5B, KDM5D, KIAA0319L, KIAA0513, KIAA1549L, KIAA1614, KIAA1755, KIDINS220, KIF1A, KIF1B, KIF21A, KIF21B, KIF23, KIF2A, KIF3B, KIF3C, KIF9, KIFAP3, KIFC3, KIRREL2, KLC1, KLC2, KLF10, KLF11, KLF13, KLF16, KLF6, KLHDC8B, KLHL12, KLHL18, KLHL29, KLHL4, KMT2D, KPNA3, KREMEN2, KRT6C, KRTAP16-1, KSR1, L1CAM, LANCL1, LANCL2, LAPTM4B, LARGE1, LARP4, LBH, LCLAT1, LCOR, LDAF1, LDLRAD4, LEMD1, LETM2, LGALSL, LGMN, LHFPL3, LHFPL4, LHPP, LHX3, LIG4, LIMA1, LIMD2, LIMK2, LIN28B, LIN7C, LINGO3, LIPG, LLGL2, LMCD1, LMLN, LMO3, LMO4, LMOD1, LOXL1, LPCAT1, LPGAT1, LRATD2, LRBA, LRCH1, LRCH3, LRCH4, LRFN1, LRFN2, LRFN3, LRIT1, LRIT2, LRIT3, LRP6, LRRC10B, LRRC23, LRRC34, LRRC39, LRRC40, LRRC46, LRRC56, LRRC63, LRRC73, LRRC8B, LRRC9, LRRIQ1, LRRN2, LTBP2, LY75, LYPLA1, LYST, LZTFL1, LZTS1, LZTS3, MACF1, MADD, MAF, MAK, MALT1, MAML2, MAML3, MAMLD1, MAN1C1, MANEAL, MAOA, MAOB, MAP1B, MAP2, MAP3K12, MAP4, MAP6, MAP7, MAP7D2, MAP9, MAPK8IP1, MAPK8IP2, MAPK8IP3, MAPKAPK2, MAPKAPK3, MAPKBP1, MAPRE2, MAPRE3, MAPT, MARCHF1, MARCHF8, MARCHF9, MAST1, MAST2, MATCAP1, MATCAP2, MATK, MATN2, MB21D2, MBLAC2, MBTPS1, MCC, MCF2, MCF2L, MCOLN1, MDK, MED24, MED25, MEF2A, MEF2C, MEF2D, MEGF9, MEIS2, METTL9, MFAP3L, MFAP4, MFN2, MFSD11, MGAT5B, MICAL1, MICU3, MINK1, MIPEP, MLF1, MLST8, MLXIP, MMD2, MMP15, MMP2, MOAP1, MOK, MON1B, MPL, MPP4, MPP7, MPPED2, MREG, MRPL15, MRPS25, MRTFA, MS4A6A, MSH2, MSH5, MSLN, MSN, MSR1, MT1F, MT2A, MTCL1, MTFR1, MTHFD1L, MTHFR, MTMR1, MTMR3, MTMR6, MTMR7, MTNAP1, MTOR, MTRR, MTSS1, MTX3, MVB12B, MVP, MXRA8, MYCN, MYH10, MYL4, MYL5, MYLK, MYO10, MYO16, MYO18A, MYO3B, MYO5A, MYO5B, MYO7A, MYOZ1, MYT1, NAA25, NANOS1, NANP, NAP1L5, NAPA, NAPB, NATD1, NBEAL2, NBR1, NCAN, NCBP3, NCDN, NCKAP5, NCKAP5L, NCOA2, NCOR2, NCR3LG1, NDC80, NDFIP1, NDNF, NDOR1, NDRG3, NDUFB1, NDUFS1, NECAP1, NECTIN1, NEDD4, NEDD4L, NEGR1, NEIL2, NEK2, NES, NEURL1, NEUROD1, NFS1, NHERF2, NINL, NIPAL1, NIPAL2, NIPAL3, NISCH, NIT2, NLK, NLRP2, NME1, NME1-NME2, NME5, NMRK1, NMT1, NNAT, NOD1, NOL4L, NOL6, NOLC1, NOMO1, NOMO2, NOS1AP, NOTCH1, NOXA1, NPAS1, NPDC1, NPEPL1, NPEPPS, NPHP4, NPM2, NPR2, NPTN, NPTX1, NR2F6, NRBP1, NRCAM, NRIP3, NRSN2, NRTN, NSD2, NSF, NSG1, NSUN5, NTM, NTNG2, NUCB1, NUDT14, NUDT18, NUMA1, NUP133, NUP188, NUP205, NUP210, NXNL1, NXNL2, NXPH4, OGDH, OGDHL, OGFRL1, OLAH, OLFM1, ONECUT3, OPA1, OPN1LW, OPN1MW, OPN1SW, OPRD1, OR11H4, OR1N2, OR8A1, ORAI2, OSBP2, OSBPL8, OSCP1, OSTF1, OTUB2, OTUD4, OVGP1, P3H3, PABPC4, PACRG, PACS1, PACS2, PACSIN1, PACSIN2, PAFAH1B1, PAFAH2, PAK3, PAK4, PAK5, PALM2AKAP2, PAN2, PANK3, PANK4, PAQR4, PAQR9, PARD6B, PARP1, PARP10, PARVB, PAX6, PBX1, PBX3, PCARE, PCBD1, PCBP3, PCBP4, PCDH7, PCDHA13, PCDHAC1, PCDHAC2, PCLO, PCMTD2, PCNT, PCNX3, PCNX4, PCOLCE2, PCP4, PCSK1N, PDC, PDE10A, PDE1C, PDE4D, PDE6B, PDE6C, PDE6D, PDE6G, PDE6H, PDHA1, PDIA2, PDIA5, PDLIM4, PDP1, PDZD11, PDZD2, PEG10, PEG3, PEX1, PEX5L, PGAP6, PGBD5, PGD, PGGHG, PGM3, PGP, PGRMC1, PHACTR2, PHF23, PHKA1, PHLDA1, PHLDB2, PHLPP2, PHOSPHO1, PHTF1, PHTF2, PHYHD1, PI4KA, PIAS3, PICK1, PIERCE1, PIEZO1, PIGQ, PIGS, PIGZ, PINK1, PIP4K2C, PIP5K1C, PITPNM1, PITPNM2, PITRM1, PKIB, PKM, PKMYT1, PKP2, PLA2G12A, PLA2G5, PLAAT1, PLAGL2, PLBD2, PLCD3, PLCD4, PLCH2, PLD4, PLD6, PLEC, PLEKHA5, PLEKHA6, PLEKHA7, PLEKHB1, PLEKHB2, PLEKHH1, PLK1, PLP1, PLPP6, PLPPR1, PLPPR4, PLS1, PLTP, PLXDC1, PLXNA1, PLXNB1, PNCK, PNMA8A, PNMT, PNPLA3, PNPO, PODXL, PODXL2, POLR2A, POLR3A, POLR3G, POLR3H, POM121, POMGNT1, PPA1, PPEF1, PPFIA2, PPFIBP2, PPIC, PPIP5K1, PPM1E, PPM1J, PPM1L, PPM1N, PPP1R10, PPP1R14A, PPP1R15B, PPP1R16A, PPP1R21, PPP1R26, PPP1R3F, PPP1R9A, PPP2R1A, PPP2R2B, PPP2R5D, PPP2R5E, PPP3CB, PPP3CC, PPP4R4, PPP5C, PPP6R1, PRADC1, PRCD, PRDM9, PRDX1, PRELID2, PREP, PREPL, PRICKLE2, PRKACB, PRKAR2B, PRKCD, PRMT6, PRMT7, PRNP, PROM1, PRPF8, PRPH2, PRPSAP2, PRR15, PRR16, PRR30, PRSS23, PRSS33, PRTG, PRXL2A, PSD, PSKH2, PTGES2, PTGR1, PTGS1, PTK7, PTMS, PTN, PTP4A3, PTPDC1, PTPN13, PTPN3, PTPRG, PTPRN, PTPRN2, PUM2, PUS7L, PXDN, PXN, PXYLP1, PYCR2, PYGB, PYGO2, QPRT, QSOX2, QTGAL, QTRT2, RAB14, RAB26, RAB28, RAB30, RAB36, RAB3A, RAB3B, RAB3IP, RAB41, RABEP1, RABEPK, RABGAP1L, RABGGTA, RABL3, RACGAP1, RAI1, RAI14, RALGAPA1, RALGPS1, RALGPS2, RAMP1, RANBP2, RANBP3, RANGAP1, RAP1GAP2, RAP1GDS1, RAPGEF5, RASD1, RASGRF2, RASL10B, RASSF8, RAX, RAX2, RBFOX3, RBP1, RBP3, RBP4, RC3H1, RCAN1, RCAN3, RCBTB1, RCN1, RCVRN, RD3, RDH10, RDH12, REEP2, REEP4, RELCH, RELL2, RERE, RETREG3, RFX5, RGL2, RGS11, RGS9, RGS9BP, RHBDD2, RHBDL1, RHCE, RHOBTB1, RHOT2, RHPN1, RIBC1, RIC3, RIDA, RIIAD1, RIMS2, RIMS4, RIOX2, RIPOR1, RMDN1, RNF10, RNF11, RNF149, RNF157, RNF170, RNF187, RNF19B, RNF214, RNF217, RNF32, RNF6, RNGTT, ROBO2, ROGDI, ROM1, RORA, RP1, RP1L1, RPGR, RPGRIP1, RPL4, RPS6KA6, RPS6KL1, RRAD, RRAGD, RREB1, RRP1B, RS1, RSPH1, RSPH4A, RSPO1, RTBDN, RTKN, RTL6, RTN1, RTN4RL1, RUFY3, RUSC2, RXRG, S1PR3, SACS, SALL1, SALL2, SALL3, SAMD12, SAMD15, SAMD7, SARDH, SARM1, SAXO6, SBF1, SBK2, SCAMP1, SCAMP5, SCAP, SCAPER, SCARA3, SCG3, SCMH1, SCN1B, SCN3B, SCN5A, SCRN1, SCTR, SDC2, SDC3, SDK2, SEC14L5, SEC16A, SEC23B, SEC24B, SELENBP1, SELENOI, SEMA3F, SEMA4B, SEMA6B, SEMA6D, SEPTIN4, SERPINF1, SETD3, SETDB2, SEZ6, SEZ6L2, SFMBT1, SFXN3, SGCD, SGIP1, SGK1, SGSM2, SGSM3, SGTA, SH3BP4, SH3D19, SH3GL2, SH3KBP1, SHANK2, SHISAL1, SHLD2, SHROOM2, SHROOM3, SHTN1, SIAE, SIK3, SIL1, SIRPA, SIRPB1, SKIL, SLC12A2, SLC12A5, SLC12A6, SLC13A2, SLC16A6, SLC17A5, SLC17A7, SLC1A2, SLC1A4, SLC1A6, SLC1A7, SLC20A1, SLC23A2, SLC24A2, SLC24A4, SLC25A12, SLC25A13, SLC25A14, SLC25A22, SLC25A27, SLC25A29, SLC25A35, SLC26A6, SLC27A4, SLC29A2, SLC29A3, SLC29A4, SLC2A11, SLC2A6, SLC2A9, SLC30A2, SLC30A9, SLC35D4, SLC38A1, SLC38A10, SLC38A3, SLC38A5, SLC38A7, SLC39A5, SLC40A1, SLC41A1, SLC43A2, SLC44A1, SLC44A3, SLC44A5, SLC46A1, SLC46A3, SLC4A2, SLC4A3, SLC4A8, SLC66A2, SLC68A1, SLC6A15, SLC6A19, SLC6A6, SLC6A8, SLC7A1, SLC7A5, SLC8A1, SLC9B2, SLCO4A1, SLITRK6, SLX4IP, SMAP2, SMARCA1, SMC1A, SMC3, SMG5, SMIM13, SMIM24, SMTN, SNAP25, SNAP91, SNCB, SNPH, SNX11, SNX14, SNX21, SNX29, SOCS2, SORCS2, SORL1, SOX11, SPACA9, SPAG8, SPARC, SPAST, SPATA18, SPATA2, SPATA46, SPATA6, SPECC1, SPECC1L, SPEF1, SPINK4, SPINT2, SPIRE1, SPON2, SPRYD3, SPSB1, SPTAN1, SPTBN1, SPTBN5, SRCAP, SREBF2, SRGAP2, SRL, SRM, SRRM3, SRRM4, SSH1, SSTR2, SSTR5, ST3GAL4, ST3GAL5, ST8SIA2, STARD7, STAT2, STC1, STK11IP, STK24, STK26, STK35, STK36, STMN2, STMN3, STMN4, STPG1, STRA6, STRADB, STRC, STRIP2, STT3B, STX12, STX3, STXBP1, STXBP2, STXBP5L, SUGP2, SULT1A1, SUN1, SUSD1, SUSD2, SUSD4, SV2A, SV2B, SVOP, SYCE1L, SYCE3, SYCP2L, SYK, SYN1, SYN2, SYNC, SYNDIG1, SYNGR1, SYNJ1, SYP, SYS1, SYT1, SYT14, SYT4, SYT7, SYT9, SZT2, TAF1B, TAF1C, TAFA3, TAFA4, TAGLN3, TAOK2, TAPT1, TARS2, TASOR, TBC1D10A, TBC1D16, TBC1D24, TBXAS1, TCAF1, TCF20, TCHP, TCN2, TCOF1, TCTA, TCTN1, TEAD3, TECPR1, TELO2, TENT4B, TET3, TEX261, TFDP2, TFRC, THBS4, THEM4, THEM6, THOP1, THRB, THRSP, THSD7A, TIAM2, TIGAR, TIGD2, TJP3, TKFC, TLCD3B, TLE1, TLK2, TLN2, TLX2, TMED8, TMEM108, TMEM127, TMEM129, TMEM130, TMEM132C, TMEM135, TMEM14A, TMEM14B, TMEM150C, TMEM151A, TMEM151B, TMEM164, TMEM175, TMEM177, TMEM179, TMEM201, TMEM232, TMEM244, TMEM268, TMEM38A, TMEM38B, TMEM53, TMEM54, TMEM72, TMEM86A, TMOD2, TMPRSS6, TMSB10, TMSB4X, TMX4, TNC, TNFAIP1, TNFAIP3, TNFRSF19, TNK2, TNKS2, TOB2, TOM1L2, TOMM70, TOX, TP53BP2, TP53I11, TP53INP1, TP53INP2, TPBG, TPCN1, TPD52, TPM1, TPM2, TPMT, TPRG1L, TRAF3, TRAF7, TRAK1, TRAK2, TRAPPC10, TRAPPC14, TRAPPC8, TRH, TRHDE, TRIM3, TRIM36, TRIM37, TRIM47, TRIM62, TRIM65, TRPC1, TRPC7, TRPV2, TRPV4, TSC2, TSLIG1, TSNAXIP1, TSPAN13, TSPAN14, TSPAN18, TSPAN19, TSPAN33, TSPAN5, TSPAN7, TSPAN9, TSPOAP1, TSPYL5, TTC21A, TTC3, TTC31, TTC7B, TTC8, TTLL7, TTN, TUB, TUBA4A, TUBB, TUBB4B, TULP1, TULP4, TUT4, TXNL4A, UACA, UBAP1L, UBE2Q2, UBE2QL1, UBE4B, UBL3, UBR7, UBXN10, UBXN11, UBXN6, UCHL1, UCKL1, UGCG, ULK3, UNC119, UNC13B, UNC80, UPF1, UPP1, UQCC2, UQCC5, UQCRH, USH2A, USP12, USP19, USP2, USP32, USP33, USP34, USP9X, USP9Y, UVSSA, VANGL1, VARS1, VARS2, VCP, VOPP1, VPS26B, VPS36, VPS37A, VPS37B, VPS39, VPS9D1, VRK3, VSTM2L, VTN, VWA8, VXN, WARS1, WASF3, WBP2, WDR1, WDR11, WDR17, WDR26, WDR31, WDR35, WDR41, WDR47, WDR62, WDR7, WDR77, WDTC1, WFDC1, WHRN, WIZ, WNK2, WRNIP1, WSCD1, WWC1, WWC2, WWP1, WWP2, XK, XKR4, XKR7, XPNPEP1, XPO1, XPO4, XPO5, YBX1, YIF1B, YLPM1, ZBED5, ZBTB34, ZBTB4, ZBTB7A, ZCCHC14, ZCCHC8, ZDBF2, ZDHHC12, ZDHHC18, ZDHHC2, ZDHHC21, ZDHHC7, ZER1, ZFAND4, ZFP36L2, ZFR2, ZFYVE27, ZMAT1, ZMYND12, ZNF229, ZNF30, ZNF362, ZNF385A, ZNF385D, ZNF417, ZNF462, ZNF473, ZNF512B, ZNF540, ZNF569, ZNF585B, ZNF589, ZNF605, ZNF69, ZNF76, ZNF772, ZNF778, ZNF83, ZNF853, ZNF875, ZNG1A, ZNRF2, ZRANB1, ZSCAN30, ZSWIM3, ZSWIM5

Column: mmc2.xlsx-Table_S2-Supplementary_Table_2_Human_foetal_cone_gene_signature_798_genes_related_to_Figure_2_3
Caption: gene signature. Color represents the combined score from Enrichr (see Figures S2 and S3; **Table S1**)  Document S2. Tables S1–S5
Genes (15): AMER2, BCOR, CACNA1G, COL16A1, CPLX2, DCT, DDN, KIRREL2, PLD4, PPP1R14A, PTPN3, SEMA6B, TSPAN18, TTN, XKR7

Column: mmc2.xlsx-Table_S2-Unnamed_3
Caption: gene signature. Color represents the combined score from Enrichr (see Figures S2 and S3; **Table S1**)  Document S2. Tables S1–S5
Genes (32): AHR, ATP6V0D2, CD302, CEP120, DRC2, GABRG2, GSC2, KIF9, LDLRAD4, LHFPL3, LMO3, LRRC39, LRRC9, MATN2, MPL, OPN1MW, PCDHAC1, PLS1, PODXL, PSKH2, PTPRN2, RABL3, RDH10, RGS9, RGS9BP, RSPH4A, SAXO6, SLC1A4, SNCB, ST3GAL5, TMEM14A, TNC

Column: mmc2.xlsx-Table_S2-Unnamed_6
Caption: gene signature. Color represents the combined score from Enrichr (see Figures S2 and S3; **Table S1**)  Document S2. Tables S1–S5
Genes (695): ABCA4, ABCA7, ABCC1, ABCG1, ABCG4, ABL2, ABTB2, ACLY, ACOT8, ACSL1, ACSL6, ACTN1, ADAM11, ADAM19, ADCY1, ADCY9, ADGRV1, AFF1, AGAP1, AGL, AGPAT3, AGTPBP1, AHI1, AHNAK2, AIPL1, AKAP1, AKAP13, AKAP9, ALS2, AMN1, AMPD2, AMPH, AMY2B, ANKH, ANKRD17, ANKRD33, ANKRD53, ANO2, ANOS1, AP1S3, APLP1, APMAP, ARF3, ARFGEF1, ARHGAP45, ARHGDIG, ARHGEF25, ARL6, ARL6IP5, ARMC9, ARR3, ARRDC4, ASB13, ASIC1, ASIC4, ATCAY, ATP11A, ATP1A3, ATP2B1, ATP5F1A, ATP5MC1, ATP8A1, ATP8A2, B3GAT2, BACE1, BACH1, BAG1, BBS4, BCL2L1, BICD1, BICDL1, BIN1, BMP7, BTRC, C1GALT1, C1QBP, C1orf122, C1orf226, C2CD2, C2CD2L, C7orf33, CA2, CACNA1F, CACNA1H, CACNA2D1, CACNA2D4, CACNB2, CACNG4, CADM2, CADPS, CAMK1D, CAMK2G, CAMSAP1, CAMSAP3, CARM1, CARNMT1, CATSPER2, CC2D2A, CCDC148, CCDC60, CCDC82, CCNJL, CCSER1, CD19, CDCA3, CDHR1, CDK5R1, CDK5R2, CDKL5, CEP164, CEP170B, CES2, CHCHD10, CHGA, CHGB, CHN2, CHRM4, CHRNA3, CHRNB2, CHRNB4, CISD1, CKMT1A, CKMT1B, CLBA1, CLCN3, CLCN4, CLMB, CLMN, CLSTN1, CLTB, CLXN, CNGA3, CNGB1, CNGB3, CNNM4, CNTN1, CNTNAP5, COBLL1, COL5A1, COQ10A, CORO2B, COTL1, CPE, CPEB4, CPLX1, CPLX4, CRISP2, CROT, CRX, CUEDC1, CYB561, DAP3, DCLK2, DEPP1, DHDDS, DHRS11, DHRS7, DICER1, DIMT1, DLG4, DMAC1, DMD, DNAJC5, DNAJC6, DNM1, DOC2A, DOC2B, DOCK8, DOCK9, DOP1B, DPF3, DPP4, DPYSL3, DRC11, DST, DUSP18, DUSP26, DUSP5, DUSP8, DZIP3, ECHDC2, ECI1, EFHC2, EFR3A, EGFLAM, ELFN1, ELOVL2, ELOVL4, EMB, EML5, ENAH, ENDOV, ENO2, ENTPD6, EPB41L5, EPHX1, ETNK2, EYS, FAAH, FABP12, FAM107A, FAM117A, FAM124A, FAM135B, FAM161A, FASN, FASTKD1, FBRSL1, FBXO31, FHOD3, FMN1, FRMPD1, FSD1L, FSTL5, G6PD, GAL3ST3, GAS2L1, GAS7, GBF1, GDAP1, GDPD5, GJD2, GLT1D1, GLYATL1, GNAL, GNAT2, GNAZ, GNB3, GNG4, GNGT2, GON7, GPC5, GPR180, GPX3, GRAMD1B, GRAMD1C, GREM2, GRHL1, GRIK4, GRINA, GRIPAP1, GRK1, GRK4, GRM6, GSE1, GSG1L, GTF3C1, GUCA1A, GUCA1C, GUCY2D, GUK1, HCN1, HEG1, HIPK2, HPS6, HR, HS3ST3B1, HS6ST1, HSPA4, IFT22, IFT57, IGDCC3, IGDCC4, IGSF21, IMPDH1, IMPG1, IMPG2, INPP5J, INTS13, IPO13, IQSEC1, ISL2, ITGA4, ITM2C, JAG2, JAM2, JPH3, KATNIP, KCNAB2, KCNB1, KCNB2, KCNC4, KCNF1, KCNG2, KCNH6, KCNIP2, KCNS2, KCNT2, KCTD17, KDM4C, KIAA1614, KIF1A, KIF1B, KIF21A, KIF21B, KIF2A, KIF3B, KIFC3, KLC2, KLF16, KLHL29, KLHL4, KREMEN2, KSR1, LAPTM4B, LBH, LCLAT1, LEMD1, LGALSL, LHX3, LIG4, LIMA1, LIMK2, LINGO3, LIPG, LLGL2, LMLN, LMO4, LMOD1, LPCAT1, LPGAT1, LRATD2, LRCH1, LRFN1, LRFN2, LRIT3, LRRC34, LRRC46, LRRIQ1, LZTS1, MADD, MAK, MAML2, MAN1C1, MAOA, MAOB, MAP1B, MAP2, MAP4, MAP6, MAP7D2, MAP9, MAPK8IP2, MAST1, MAST2, MATK, MCC, MCF2, MCF2L, MEF2C, MEF2D, MEGF9, MFAP3L, MFSD11, MINK1, MLXIP, MMD2, MOAP1, MOK, MPP4, MREG, MRPS25, MRTFA, MSLN, MTCL1, MTFR1, MTHFD1L, MTX3, MVP, MYCN, MYH10, MYL4, MYLK, MYO16, MYO3B, MYO5A, MYO5B, MYOZ1, MYT1, NANOS1, NAPB, NBEAL2, NCDN, NCKAP5, NCOA2, NCOR2, NDNF, NDRG3, NDUFB1, NECTIN1, NEDD4L, NEGR1, NEIL2, NEURL1, NIPAL2, NIPAL3, NISCH, NME1, NME1-NME2, NOL4L, NOS1AP, NPDC1, NPTN, NPTX1, NR2F6, NSF, NTM, NTNG2, NXNL1, OGDHL, OGFRL1, OLAH, OLFM1, ORAI2, OSBP2, OSCP1, OSTF1, P3H3, PABPC4, PACSIN1, PAFAH1B1, PAQR4, PARD6B, PARVB, PCBD1, PCBP3, PCBP4, PCDHA13, PCDHAC2, PCLO, PCOLCE2, PDE4D, PDE6B, PDE6C, PDE6G, PDE6H, PDIA5, PDZD2, PEG10, PEX5L, PGAP6, PHOSPHO1, PHYHD1, PIEZO1, PIGZ, PIP5K1C, PITPNM2, PKIB, PKP2, PLA2G5, PLAAT1, PLCD3, PLCD4, PLCH2, PLEKHA5, PLEKHA6, PLEKHB1, PLEKHH1, PLPPR4, PLXDC1, PNCK, POLR2A, PPA1, PPFIA2, PPFIBP2, PPM1E, PPM1L, PPP1R3F, PPP1R9A, PPP2R2B, PPP4R4, PRCD, PRDX1, PRELID2, PRICKLE2, PRKACB, PROM1, PRR15, PRR16, PTGES2, PTGS1, PTMS, PTP4A3, PTPN13, PTPRN, RAB3B, RAB41, RABGAP1L, RAI14, RAP1GAP2, RAP1GDS1, RAPGEF5, RASGRF2, RAX2, RBFOX3, RBP3, RBP4, RCAN1, RCAN3, RCBTB1, RCVRN, RD3, RDH12, REEP2, RELL2, RGS11, RHBDL1, RHOBTB1, RHOT2, RIC3, RIMS2, RIPOR1, RNF11, ROBO2, RORA, RP1, RP1L1, RPGRIP1, RPS6KL1, RRAD, RS1, RTBDN, RTN4RL1, RXRG, SALL1, SALL3, SAMD15, SAMD7, SARM1, SCAMP1, SCG3, SCN3B, SDC2, SDK2, SEMA3F, SEMA4B, SEMA6D, SERPINF1, SEZ6, SEZ6L2, SFXN3, SGCD, SGIP1, SGSM2, SH3GL2, SH3KBP1, SHISAL1, SHLD2, SHROOM3, SHTN1, SIAE, SLC12A5, SLC16A6, SLC17A5, SLC17A7, SLC1A2, SLC1A6, SLC1A7, SLC23A2, SLC24A2, SLC24A4, SLC25A22, SLC27A4, SLC29A4, SLC2A11, SLC38A1, SLC38A3, SLC38A5, SLC39A5, SLC40A1, SLC44A1, SLC46A1, SLC66A2, SLC6A6, SLC6A8, SLCO4A1, SLITRK6, SMIM13, SMIM24, SMTN, SNAP25, SNAP91, SORL1, SPATA6, SPECC1, SPECC1L, SPEF1, SPON2, SPTAN1, SPTBN1, SPTBN5, SRL, SRRM3, SRRM4, SSTR5, STRADB, STX3, STXBP1, STXBP2, STXBP5L, SUSD2, SV2B, SVOP, SYCE1L, SYK, SYN1, SYNDIG1, SYNJ1, SYP, SYT1, TAF1B, TAFA3, TAFA4, TBC1D24, TCN2, TCTA, TEAD3, TECPR1, THBS4, THEM4, THRB, THRSP, THSD7A, TIAM2, TIGAR, TJP3, TLCD3B, TLN2, TMEM108, TMEM132C, TMEM14B, TMEM150C, TMEM201, TMEM244, TMEM38A, TMEM53, TMOD2, TMX4, TNFRSF19, TOMM70, TPD52, TPM1, TPRG1L, TRAF3, TRAK2, TRIM37, TRPC7, TRPV2, TSPAN13, TSPAN33, TSPAN7, TSPAN9, TTC3, TTC8, TTLL7, TULP4, UBAP1L, UBXN11, UBXN6, UCKL1, UGCG, UNC119, UQCC2, USH2A, USP2, USP32, VPS36, VSTM2L, VTN, VWA8, WASF3, WDR1, WDR17, WDR35, WDR7, WDTC1, WFDC1, WSCD1, WWC1, WWP1, XK, XKR4, ZBTB34, ZBTB7A, ZDBF2, ZDHHC2, ZFR2, ZNF30, ZNF76, ZNF778, ZNF83, ZNF875, ZNG1A, ZNRF2, ZSCAN30

Column: mmc2.xlsx-Table_S4-Supplementary_Table_4_Significantly_differentially_expressed_genes_correlated_to_PC1_related_to_Figure_3
Caption: gene signature. Color represents the combined score from Enrichr (see Figures S2 and S3; **Table S1**)  Document S2. Tables S1–S5
Genes (307): ABCA4, ABCA5, ABCC5, ABCD4, ABLIM1, ACTB, AGL, AKAP9, AKIRIN2, AMN1, AMPD3, AMPH, ANK2, ANK3, ANKRD28, ANKRD33, ANKRD36, APLP2, APOL2, ARFGEF1, ARHGEF4, ARL6IP5, ARR3, ASTN2, ATF7IP, ATXN1, B2M, BCL6, BMP7, BZW2, C1orf115, C3orf70, CACNA2D4, CAMTA1, CC2D2A, CCDC146, CCDC148, CCT6A, CDS2, CENATAC, CFAP70, CIAO2B, CKMT1A, CKMT1B, CLMB, CNGB1, CNGB3, CNTN4, COA5, COXFA4, CRABP2, CREG2, CRMP1, CROT, CST8, DCP2, DDIT3, DDIT4L, DEPP1, DNAJC13, DRC9, DTNA, DUSP26, EAPP, EFHC1, EIF5A, ELOVL4, ENAH, ENO2, EPAS1, EPB41L2, ESPN, EXOSC7, F2RL2, FABP12, FAM124A, FANK1, FASN, FAU, FGFBP2, FMN1, FOXO3, FRMD3, FRMPD2, GABARAPL1, GABBR2, GARRE1, GAS7, GNG13, GPATCH2, GPM6A, GPR137C, GSTP1, GUCA1A, GUCA1B, GUCA1C, GUCD1, GYG1, H4C3, HADHB, HEG1, HERC3, HIVEP2, HNRNPA1, HNRNPA1L3, HNRNPDL, HOOK1, HSD17B10, HSPD1, HSPE1, HYDIN, IDE, IFI27L1, IMPG1, IQCJ-SCHIP1, IRS2, JAG1, KBTBD11, KCNIP4, KCNK3, KCTD7, KDM7A, KIF13B, KIF21A, KIF5C, LEMD1, LIMCH1, LNPK, LPP, LRIF1, LRRC8B, LYST, MAP2, MCM4, MEAF6, MEGF9, METTL9, MFGE8, MFSD11, MIMS1, MPP4, MRPS18A, MSRA, MYL4, MYNN, NEDD4L, NFU1, NHLRC3, NIPAL3, NLK, NME1, NOL4, NPM1, NSF, NUCLEOLIN, OCIAD2, OPN1LW, OPN1MW, OPN1MW2, OVCH2, PAN3, PCARE, PCBP3, PCDH15, PCP4, PDCD6IP, PDE6H, PHPT1, PIK3CB, PLA2G5, POLE4, POU2AF1, PPEF2, PPM1B, PPM1H, PRCD, PRPH2, PRPSAP2, PRR15, PRUNE2, PSMA7, PSMC6, PSMD11, PSME3IP1, PTMA, PTPN3, PYROXD1, RAB3A, RAB3IP, RAB41, RAPGEF4, RCBTB1, RD3, RGS9, RHOBTB1, RIN2, RND3, RNF150, RNPC3, RP1, RP1L1, RPL10A, RPL18, RPL18A, RPL27, RPL30, RPL34, RPL37A, RPL38, RPL39, RPLP0, RPLP1, RPLP2, RPS11, RPS14, RPS15, RPS18, RPS19, RPS21, RPS29, RPS6, RRAD, RS1, RSRC1, RTBDN, RTN4, SAMD7, SAT1, SEC61G, SEMA3C, SET, SGK1, SHTN1, SIN3A, SLC13A2, SLC1A2, SLC29A4, SLC38A3, SLC38A5, SLITRK6, SLX4IP, SMIM14, SNAP25, SNCB, SNRPD1, SNRPD2, SOX11, SOX4, SPAG16, SPECC1, SPON2, ST8SIA1, STK35, STX3, TAPT1, THBS4, THOC6, TMEM11, TMEM244, TMEM245, TMEM254, TMEM9, TMSB4X, TMX1, TMX4, TNC, TOB1, TOM1, TP53INP2, TPM1, TRIB2, TRMT9B, TRNAU1AP, TRPC7, TRPM6, TRPS1, TSC22D1, TTLL3, TUBGCP3, UBE2E3, UCHL3, UGCG, UNC13B, USP32, USP36, USP6NL, UTP4, VPS13C, VTN, WDR31, WDR41, WDR47, WFDC1, WNK2, WWP1, YPEL2, YPEL3, YWHAG, ZBTB18, ZCCHC17, ZCCHC7, ZDBF2, ZNF106, ZNF280D, ZNF385A, ZNF717, ZNF780B
